Paper: PMC4317835
Gene lists read by software from the paper's tables and supplementary files (Rummagene). Names were converted to human gene symbols, whatever the organism studied; row order is not kept.

Column: cas0105-0600.nxml--Unnamed_0
Caption: Associations of the expression levels among these GATA factor genes are summarized in Table**1**  Association among expression levels of six GATA factor genes in 20 invasive ductal carcinoma of the breast casesGATA1GATA2GATA3GATA4GATA5
Genes (5): GATA1 GATA2 GATA3 GATA4 GATA5
